Paper: PMC10985072
Source: Rummagene, which extracts columns of genes from supplementary tables. Genes are given as human symbols even where the study used another organism, and not in the table's order.

Column: 12276_2024_1181_MOESM5_ESM.xlsx-Common_genes-Unnamed_0
Genes (34): ADPGK BDNF CAAP1 CDK14 EIF4E ETS1 FN1 FNDC3A GCH1 GJA1 GLCCI1 GPR137C HACE1 HIGD1A HNRNPU KCNIP3 MAP4K3 MMD MON2 NEDD9 PDE7A PHAX RIT2 SFRP1 SMIM14 SNX2 TMEM178A TMEM243 TNKS2 TPPP TRA2B VAMP4 WNK3 XPO6

Column: 12276_2024_1181_MOESM5_ESM.xlsx-Common_genes-Unnamed_1
Genes (12): DUSP12 EPHX4 FLII IRF2BPL LSM3 MARK3 MTFR1L PLSCR4 RERGL TNFSF12 VBP1 VPS25

Column: 12276_2024_1181_MOESM5_ESM.xlsx-Common_genes-Unnamed_2
Genes (9): ADGRB3 ARHGAP20 ARMH4 CADM2 FAM13B HHIP PTER SLC4A7 WIF1

Column: 12276_2024_1181_MOESM5_ESM.xlsx-Common_genes-Unnamed_3
Genes (9): CACNB4 CPEB1 DCAF5 GDAP2 MYLIP PPP1R12A SRSF7 TAF4 TTC17

Column: 12276_2024_1181_MOESM5_ESM.xlsx-Common_genes-Unnamed_4
Genes (10): BCL9 CREBBP HECA INHBC KCNMA1 LRRC4C PIGW POU2F3 SH3BGRL SH3RF3

Column: 12276_2024_1181_MOESM5_ESM.xlsx-Common_genes-Unnamed_5
Genes (18): ATP6V1A BEND4 CDK19 DLAT DSCAML1 EIF4B GPC6 GPR180 KPNA4 MAN1C1 PDE8A PDIA6 PGAM5 PLEKHA5 PON2 RBMS1 TMTC4 WWTR1

Column: 12276_2024_1181_MOESM5_ESM.xlsx-Common_genes-Unnamed_7; 12276_2024_1181_MOESM5_ESM.xlsx-Common_genes-Unnamed_10
Genes (10): ATP1A3 BCL7A CDIPT CREB3L1 FOXP4 GNG7 IFFO2 LYSMD1 SAMD4B SLC6A8

Column: 12276_2024_1181_MOESM5_ESM.xlsx-Common_genes-Unnamed_8
Genes (10): ADAMTS5 AP4M1 CAV1 DNAJC24 GTF2F2 IGFBP5 IPO7 IRF9 LRRC2 SYNRG

Column: 12276_2024_1181_MOESM5_ESM.xlsx-Common_genes-Unnamed_9
Genes (5): CBFB MRPL42 NPPC TEX14 ZZZ3

Column: 12276_2024_1181_MOESM5_ESM.xlsx-Common_genes-Unnamed_11
Genes (10): CEBPB CPB2 FAAP100 FAM110B IARS1 MYOD1 PPM1F RASD1 SH2B2 SOX12

Column: 12276_2024_1181_MOESM5_ESM.xlsx-Common_genes-Unnamed_14
Genes (9): BEND6 EIF4ENIF1 IFT52 NR4A1 NSG2 SGK1 SP3 ZBTB8A ZNF420

Column: 12276_2024_1181_MOESM5_ESM.xlsx-Common_genes-Unnamed_15
Genes (26): ABCF2 ANKIB1 CADM2 CAMSAP2 CPEB2 CXXC4 ETNK1 KIF20B LCA5 LPCAT2 MBNL2 MTCL2 PLEKHA2 PRPF38B RNF10 SEH1L SERTAD4 SIRAL1 SNCA TBL1XR1 THG1L TLE4 TSPAN33 WBP4 XPO7 ZEB1

Column: 12276_2024_1181_MOESM5_ESM.xlsx-Common_genes-Unnamed_17
Genes (44): AGFG1 ARID4B B4GALT5 CD38 ETS1 FBXL4 FBXL5 GNG3 GOLT1B GRAMD1C H2AZ2 IPO7 KCTD20 LARP4 LHX9 MRPL32 NAALADL2 NAP1L5 NLGN1 NUP37 OSBPL11 OSBPL8 PAK1IP1 PDIK1L PIK3CA PPP1R14C PRKCH PRR11 RANBP3L RAP1A RNF152 SBSPON SCYL2 SLC25A5 SLC35F5 SPTY2D1 TMEM156 UEVLD VKORC1L1 VPS13C ZBTB10 ZMAT1 ZMYM2 ZNF485

Column: 12276_2024_1181_MOESM5_ESM.xlsx-Common_genes-Unnamed_18
Genes (10): BHLHE40 ETNK1 FAM168A FRMD4B GTF2A2 PURA RBM15 RSPRY1 SPTLC2 TBL1XR1

Column: 12276_2024_1181_MOESM5_ESM.xlsx-Common_genes-Unnamed_19
Genes (21): CAPN5 CCT3 CLMP CNOT8 COL15A1 CSGALNACT1 DPP8 GCLC LCMT1 LYPLA1 MED22 MYH10 PEAK1 SETD1B SLC1A2 SMAD2 TCEAL7 TMEM245 TRIM6 UBE4B ZNF182

Column: 12276_2024_1181_MOESM5_ESM.xlsx-Common_genes-Unnamed_20
Genes (9): AHCYL2 ATXN7L3 BTRC DESI1 DRG2 NRP2 PKLR SLC26A3 SMC3
